Paper: PMC8228812
Source: Rummagene, which extracts columns of genes from supplementary tables. Genes are given as human symbols even where the study used another organism, and not in the table's order.

Column: toxins-13-00401.nxml--Abbreviations
Caption: in RT-qPCR reactions were synthesized by Sangon Biotech (Shanghai, China) and are showed in **Table 3**  Forward/Reverse primer sequences of RT-qPCRGAPDHReverseNOS2ARG1TNF-αTGF-βIL-6IL-10CXCL2CD86CD206
Genes (9): ARG1, CD163, CD80, CD86, CXCL2, IL10, IL6, MRC1, NOS2

Column: toxins-13-00401.nxml--Genes
Genes (8): ARG1, CD86, CXCL2, GAPDH, IL10, IL6, MRC1, NOS2
